Paper: PMC12072110
Source: Rummagene, which extracts columns of genes from supplementary tables. Genes are given as human symbols even where the study used another organism, and not in the table's order.

Column: ijms-26-04282.nxml-Table_3-Variable
Genes (8): CD22, CD44, CD58, CD86, CD99, IL3RA, NRP1, NT5E
